Source: Rummagene, which extracts columns of genes from supplementary tables. Genes are given as human symbols even where the study used another organism, and not in the table's order.

Genes (7): ADGRV1, GATA3, MYO15A, OTOF, STRC, TECTA, TMPRSS3
Column: pgen.1012085.s001.docx-2-Gene

Genes (216): ABHD12, ACTB, ACTG1, ADCY1, ADGRV1, AFG2A, AIFM1, ALMS1, AMMECR1, ANKH, ATP2B2, ATP6V0A4, ATP6V1B1, ATP6V1B2, BCS1L, BDP1, BSND, BTD, CABP2, CACNA1D, CCDC50, CD164, CDC14A, CDH23, CEACAM16, CEP78, CHD7, CHSY1, CIB2, CISD2, CLDN14, CLDN9, CLIC5, CLPP, CLRN1, COCH, COL11A1, COL11A2, COL2A1, COL4A3, COL4A4, COL4A5, COL4A6, COL9A1, COL9A2, COL9A3, CRYM, DCAF17, DCDC2, DIABLO, DIAPH1, DIAPH3, DLX5, DMXL2, DNMT1, DSPP, EDN3, EDNRB, ELMOD3, EPS8, EPS8L2, ERAL1, ESPN, ESRRB, EYA1, EYA4, FDXR, FGF3, FGFR1, FGFR2, FGFR3, FITM2, FOXI1, GAB1, GATA3, GIPC3, GJB2, GJB3, GJB6, GPRASP2, GPSM2, GRAP, GREB1L, GRHL2, GRXCR1, GRXCR2, GSDME, HARS2, HGF, HOMER2, HOXA2, HOXB1, HSD17B4, IFNLR1, ILDR1, KARS1, KCNE1, KCNJ10, KCNQ1, KCNQ4, KITLG, KMT2D, LARS2, LHFPL5, LHX3, LMX1A, LOXHD1, LOXL3, LRP2, LRTOMT, MAN2B1, MANBA, MARVELD2, MASP1, MCM2, MET, MGP, MITF, MPZL2, MSRB3, MT-CO1, MT-ND1, MYH14, MYH9, MYO15A, MYO3A, MYO6, MYO7A, NARS2, NDP, NEFL, NF2, NLRP3, NOG, NR2F1, OPA1, OSBPL2, OTOA, OTOF, OTOG, OTOGL, P2RX2, PAX1, PAX3, PCDH15, PDE1C, PDZD7, PEX1, PEX26, PEX6, PJVK, PLS1, PNPT1, POLR1B, POLR1C, POLR1D, POU3F4, POU4F3, PPIP5K2, PRPS1, PTPRQ, RAI1, RDX, REST, RIPOR2, ROR1, S1PR2, SEMA3E, SERPINB6, SIX1, SIX2, SIX5, SLC17A8, SLC19A2, SLC22A4, SLC26A4, SLC26A5, SLC33A1, SLC44A4, SLC4A11, SLC52A2, SLC52A3, SLITRK6, SMPX, SNAI2, SOX10, SPNS2, STRC, SUCLA2, SYNE4, TBC1D24, TBL1X, TBX1, TCOF1, TECTA, TFAP2A, TIMM8A, TJP2, TMC1, TMEM126A, TMEM132E, TMIE, TMPRSS3, TNC, TPRN, TRIOBP, TRRAP, TSPEAR, TUBB4B, TWNK, USH1C, USH1G, USH2A, WBP2, WFS1, WHRN
Column: pgen.1012085.s002.csv--Gene

Genes (208): ABHD12, ACTB, ACTG1, ADCY1, ADGRV1, AFG2A, AIFM1, AMMECR1, ANKH, ATP2B2, ATP6V0A4, ATP6V1B1, ATP6V1B2, BCS1L, BDP1, BSND, BTD, CABP2, CACNA1D, CD164, CDC14A, CDH23, CEACAM16, CEP78, CHD7, CHSY1, CIB2, CISD2, CLDN14, CLDN9, CLIC5, CLPP, CLRN1, COCH, COL11A1, COL11A2, COL2A1, COL4A3, COL4A4, COL4A5, COL4A6, COL9A1, COL9A2, COL9A3, CRYM, DCAF17, DCDC2, DIABLO, DIAPH1, DIAPH3, DLX5, DMXL2, DNMT1, EDN3, EDNRB, ELMOD3, EPS8, EPS8L2, ERAL1, ESPN, ESRRB, EYA1, EYA4, FDXR, FGF3, FGFR1, FGFR2, FGFR3, FITM2, FOXI1, GAB1, GATA3, GIPC3, GJB2, GJB3, GJB6, GPRASP2, GPSM2, GRAP, GREB1L, GRHL2, GRXCR1, GRXCR2, GSDME, HARS2, HGF, HOMER2, HOXA2, HOXB1, HSD17B4, IFNLR1, ILDR1, KARS1, KCNE1, KCNJ10, KCNQ1, KCNQ4, KITLG, KMT2D, LARS2, LHFPL5, LHX3, LMX1A, LOXHD1, LOXL3, LRP2, LRTOMT, MAN2B1, MANBA, MARVELD2, MASP1, MCM2, MET, MGP, MITF, MPZL2, MSRB3, MYH14, MYH9, MYO15A, MYO3A, MYO6, MYO7A, NARS2, NDP, NF2, NLRP3, NOG, NR2F1, OPA1, OSBPL2, OTOA, OTOF, OTOG, OTOGL, P2RX2, PAX1, PAX3, PCDH15, PDE1C, PDZD7, PEX1, PEX26, PEX6, PJVK, PLS1, PNPT1, POLR1B, POLR1C, POLR1D, POU3F4, POU4F3, PPIP5K2, PRPS1, PTPRQ, RAI1, RDX, REST, RIPOR2, ROR1, S1PR2, SEMA3E, SERPINB6, SIX1, SIX2, SIX5, SLC17A8, SLC19A2, SLC22A4, SLC26A4, SLC26A5, SLC33A1, SLC44A4, SLC4A11, SLC52A2, SLC52A3, SLITRK6, SNAI2, SOX10, SPNS2, STRC, SUCLA2, TBC1D24, TBL1X, TBX1, TCOF1, TECTA, TFAP2A, TIMM8A, TJP2, TMC1, TMEM126A, TMEM132E, TMIE, TMPRSS3, TNC, TPRN, TRIOBP, TRRAP, TSPEAR, TUBB4B, TWNK, USH1C, USH1G, USH2A, WBP2, WFS1, WHRN
Column: pgen.1012085.s003.csv--Gene

Paper: PMC13641712
